Paper: PMC13524761
Gene lists read by software from the paper's tables and supplementary files (Rummagene). Names were converted to human gene symbols, whatever the organism studied; row order is not kept.

Column: v1.xml-Table_1-Gene
Genes (10): DLL1, DLL3, HES1, HES5, HEY2, HEYL, JAG1, JAG2, NOTCH3, NOTCH4

Column: v1.xml-Table_2-Gene
Genes (12): DLL1, DLL3, DLL4, HES5, HEY2, HEYL, JAG1, JAG2, NOTCH1, NOTCH2, NOTCH3, NOTCH4
